Paper: PMC6831851 (part 3 of 3)
Source: Rummagene, which extracts columns of genes from supplementary tables. Genes are given as human symbols even where the study used another organism, and not in the table's order.

Column: mmc3.xlsx-DN_PPI-Unnamed_3; mmc3.xlsx-PPIs_to_cell_types-Unnamed_3
Caption: (A) BF/MS methodology to identify mtPPI changes (**Tables S2**)  Table S2. Scoring and Validation of High-Quality Protein-Protein Interactions, Related to Figures 2, 3, and Transparent Methods
Genes (492): CPT1A, NASP, ENO2, ATP1B3, ISCA2, SPNS1, ATP5PD, TST, SLC25A13, HINT1, LETM1, PARK7, CORO1C, ADA, COX7C, SUCLG1, CYFIP2, HGS, ANXA5, NDUFS4, NDUFA2, NDUFS5, PAICS, ATP6V1A, CD44, LRRC59, CRAT, VCP, SLC25A24, YWHAB, SLC4A1, UBA1, RPN2, LTBP2, MCAM, PYCR1, CLIC1, PLOD1, ACAA2, SCAMP2, CALR, FKBP10, TCOF1, KTN1, LACTB, LDHA, PRDX3, ABCB6, PSAP, NDUFS6, TRIAP1, DIABLO, NDUFA9, DNAJC10, SH3BGRL, PARS2, SND1, PRDX6, DDAH2, WFS1, LRPPRC, COL18A1, CAPNS1, P4HA1, NUCLEOLIN, OXCT1, ACTN4, MX2, PEBP1, NDUFS1, YWHAH, IDH3B, CHCHD3, M6PR, NDUFS3, ANKRD34C, UQCRC2, MCFD2, ICAM1, ATP1A1, PGM1, SLC25A20, PTPRD, MDH1, GIMAP8, PFDN4, PHB1, HSPA9, SSR4, ALDOA, LYPLA1, FTH1, MDH2, INA, RBM10, CYCS, FOXK1, TOMM70, PDHA1, QPRT, ATP2B1, PITRM1, TFAM, SCP2, PTRHD1, COA7, UQCRFS1, DBI, MCCC2, MRPS27, PKM, TPT1, GPX1, RPN1, HEXA, ACLY, NAP1L1, RANBP2, TPI1, ECHS1, CALU, BSG, TUBA1A, WDR1, EMC4, GRPEL1, PDZD2, FDXR, UCHL1, CKAP4, P4HA2, ERH, VDAC1, BCKDHA, ENSA, LARS1, SHMT2, CYB5R1, BCL2L13, SPTAN1, FDX1, PCNP, SOD1, SUMO1, UBXN4, COX6B1, DDX6, ATP5PF, STX6, PGK1, SFPQ, PDHX, ALDH4A1, PTMA, GABARAPL2, MRC2, PHB2, KARS1, HACD3, AARS2, MSRB3, PPP2R1A, MME, NDUFA8, SRARP, GATD3, PMPCA, FEN1, ATP6V0D1, ALDOC, GSTP1, TPP1, SCCPDH, PCCB, ALDH1B1, MRPS34, LAMA4, PGAM5, COX8A, FXN, SPTBN1, P4HB, SOD2, GNA11, DLD, SSBP1, MTHFD1, ITGA5, NDUFAB1, LAMC1, FKBP2, GANAB, NDUFV1, DLST, AK1, COX4I1, PGRMC1, UPF1, CTSD, ATP6V1B2, DNAH8, NDUFA7, GOT1, CYB5A, PPA1, LAP3, ALDH2, TOR1AIP2, YWHAQ, ITGA6, IMPDH2, HK1, SFXN1, TXN2, FDPS, FDX2, ETFB, NECTIN2, RAD23A, NDUFB5, NDUFB4, ME2, GSTO1, SUMF2, PLXNB2, ARCN1, PSEN1, PALM, AUH, CMPK1, HSDL2, HSP90AB1, PCK2, SRI, NT5DC3, TF, ILF3, MYO1C, HSP90AA1, MGST3, COXFA4, MCL1, RFC5, PRDX5, ACTN1, ALCAM, ACSF2, ANXA6, HDHD3, TMX4, C1QBP, NDUFS2, HNRNPK, COL6A1, TYK2, NDUFA5, ANXA4, COA3, HSPA4, NDUFA3, PMPCB, SLC25A12, PLXNA4, MICOS10, DDAH1, TOMM5, DHX9, HCFC1, CORO1B, MT-CO2, ABHD10, POGLUT3, ENO1, GUK1, SLC3A2, ATP2A1, PNPT1, RCBTB1, SUCLA2, CTSB, ETHE1, CYC1, CCT3, SCARB2, BZW1, IDH1, GMPS, TOMM22, GRHPR, EZR, HSPA2, ATIC, SELENOM, CYB5B, HIBADH, RAB5IF, CDR2, CYP51A1, HSD17B7, CLPP, ACADM, TXNDC12, ACP6, KHSRP, HSPD1, STON2, BID, ARMCX2, VDAC2, FKBP9, PPA2, MTHFD2, XRCC6, ECH1, COX6A1, ATP5PO, IDH2, ZNF782, JMJD8, ITGB5, EMC2, SLC1A5, STARD3NL, KYAT3, HSP90B1, NIPSNAP1, TXNL1, HGFAC, NDUFS7, NNT, COA4, CCS, NEK11, FTL, RAB7A, ATP5F1C, ATP5PB, DGUOK, CCT7, NDUFA11, ATP5MG, NUP93, ALDH16A1, GLUL, DDOST, TOMM40, HSD17B4, MTPN, VDAC3, CUTA, NDUFA6, PLOD3, PHF8, GCSH, YWHAZ, ATP5F1B, GLUD1, HSPA5, RAB11B, NAXE, GNAO1, HADHA, STXBP2, HSPA8, HADHB, VBP1, ATP2A2, HNRNPD, GSR, NDUFB11, AK4, YWHAE, PGD, NDUFB7, COX6C, AK2, ECI1, GLS, NUDT19, NDUFB10, NDUFB6, TXN, ACP2, EPHX2, GALNT2, COL11A1, COX7A2L, GPI, TRAP1, CBX5, PDHB, ACO2, COQ9, DNAJC11, BAG6, STX3, ATP1B1, ABCC1, SUCLG2, PML, SPATA7, RAB11FIP5, HINT2, LDHB, MMP20, MTCH2, RCN2, FH, EEF1D, GOT2, CYB5R3, GLIPR1L2, NOS2, CTNNB1, HNRNPC, MTX1, LGALS3, POTEF, CANX, PAFAH2, DIO2, OAT, TBCA, GLRX5, CS, ACOX1, PCMT1, CHCHD4, PRDX4, NDUFB8, NDUFS8, SQSTM1, EPRS1, PARP1, AIFM1, GIPC1, SPARC, HNRNPA3, DLAT, NFU1, ABCD1, THY1, COX5A, IMMT, ATF6, PROM1, MMGT1, UQCRQ, RNASE10, NIPSNAP2, RARS1, SYNJ2BP, UBE2N, SLC2A3, ALDH7A1, C1orf198, AADAT, TIMM44, ATP6V1E1, YWHAG, HTRA2, NENF, OGDH, CFL1, SLC25A4, COX7B, ETFA, COX7A2, FAHD1, NECAB1, ITGAV, TFRC, POR, COX17, UQCRC1, PGRMC2, PDP1, MYL12A, CACNA2D1, PGLS, ALDH18A1, GLOD4, MPST, PRKCSH, LACTB2, CREG1, ASS1, AGA, TKT, VPS35, ACTB, SYPL1

Column: mmc3.xlsx-DN_PPI-Unnamed_4; mmc3.xlsx-PPIs_to_cell_types-Unnamed_4
Caption: (A) BF/MS methodology to identify mtPPI changes (**Tables S2**)  Table S2. Scoring and Validation of High-Quality Protein-Protein Interactions, Related to Figures 2, 3, and Transparent Methods
Genes (484): SSR4, PRKCSH, COX6C, VBP1, FDXR, PML, CLPP, FH, HSPA5, MCL1, UQCRFS1, PRDX5, FKBP10, DNAH8, PSMA6, HSPA4, OCIAD1, REXO2, VPS35, RARS1, FKBP2, MRPS27, NOS2, GOT2, MTCH2, ISCA2, SCARB2, SND1, LRRC59, DDOST, NNT, HEXA, GRPEL1, CLIC4, EPRS1, MTX1, FASN, PITRM1, DDAH1, COX8A, COA7, FEN1, CORO1B, TXN, NEK11, PLOD1, VCP, STRAP, AGA, NECAB1, P4HB, CMPK1, GLIPR1L2, PPA2, TCOF1, NDUFA2, HSP90AA1, SSBP1, PCK2, EEF1A1, NDUFA7, GANAB, UBA1, DHCR7, STON2, DDAH2, LIMA1, CYB5R1, TYK2, AADAT, NDUFA9, COX7A2, NDUFS1, HACD3, CKAP4, PTRHD1, ERGIC3, COX7B, MINPP1, AK3, HNRNPK, RALY, SOD2, ESYT1, PHB1, EPHX1, IMPDH2, NIT2, RCBTB1, DIABLO, EMC7, NUP93, COA4, SUMF2, MLEC, SLC3A2, MX2, NPTN, CS, PTMA, ATF6, SH3BGRL, LDHB, HSPA8, IDH1, VDAC3, NPEPPS, PCCB, SRSF1, STOML2, LAP3, PTGES3, HIBADH, CHCHD3, NFU1, NIPSNAP2, PDHA1, SDHB, NDUFB10, PRDX1, HSD17B7, ME2, AUH, MDH2, CYB5R3, TSFM, ALCAM, HSD17B10, BID, CHCHD4, UQCRH, LGALS3, ACO2, SDF4, NDUFB4, PPIF, SLC25A13, MGST3, HSD17B4, TUBB2A, C1QBP, HNRNPD, AMPD2, MXRA7, NDUFV1, ATP1A1, YWHAG, NSFL1C, HINT1, HSP90B1, BCL2L13, RFTN1, SMDT1, PGD, PPA1, EMC2, FAHD1, KARS1, OXCT1, SYNJ2BP, TOMM40, SLC1A5, HSP90AB1, ACP2, ALDH2, NDUFB7, COX6A1, UQCRC1, CCT7, KTN1, NASP, NAXE, PUF60, CREG1, JPT1, BCKDHA, P4HA1, RAD23A, DLD, ANXA5, RRBP1, ACTB, PMPCA, PHPT1, HADHA, COX17, PYCR2, POGLUT3, OGDH, SOD1, SPATA20, SUCLA2, CALR, AP1S1, NUCLEOLIN, FXN, POLDIP2, PHF8, CCT3, PRDX6, SLC2A14, AP3B2, RCN1, NDUFB8, CYB5B, KYAT3, MT-CO2, SPTAN1, CTSB, BAG6, ADPRS, THY1, COX7C, EPHX2, COX4I1, GLRX5, ATP1B3, HINT2, MPST, CYFIP2, VDAC1, NDUFS7, COPB2, PFDN4, NDUFAB1, GRHPR, C1orf198, NIPSNAP3A, TXLNG, PAICS, CRAT, ALDH7A1, SUCLG2, NDUFS3, TPI1, AGMAT, CYC1, FDX1, SERPINE1, TXNRD1, COA3, RAB26, PAM16, TUBA1A, NDUFA6, FTH1, ARPC4, TAOK3, SFXN1, NDUFA5, GSR, GPI, TBL2, MDH1, SPARC, ALDH1B1, DIO2, SRI, ECH1, FIS1, RHOA, ATP5ME, HNRNPU, NDUFS5, RBM10, TXNDC12, HK1, UBE2V2, POR, IMMT, ATP1B1, TKT, ARMCX2, MCCC2, IDH3G, ALDOC, YWHAQ, PGAM5, YWHAZ, GABARAPL2, EOGT, PSAP, EMC4, ACTN1, AARS2, UBE2N, FOXK1, LACTB, MICOS10, ATP2A2, ALDH18A1, DNAJC5, CYP51A1, ATP5MG, ATP5PB, TMEM14C, HADHB, M6PR, NDUFB9, LARS1, PMPCB, CANX, ALDH16A1, CDR2, SPATA7, DGUOK, FDX2, NDUFS2, ENO2, MTHFD1, MTPN, HNRNPC, LACTB2, PYCR1, TFRC, RAB11B, GFM1, JMJD8, BSG, AASS, TMEM165, NIPSNAP1, PAFAH2, IDH2, PPIA, NIPSNAP3B, WBP11, MLLT11, GIMAP8, AK2, ATP6V1A, ACOX1, FDPS, TXNL1, NDUFB11, ARCN1, RAB7A, PDP1, TOR1AIP2, PDHB, NAP1L1, ATP6V1E1, HADH, TF, STX3, ASPH, GMPS, ADA, TRAP1, GATD3, SLIRP, QPRT, DLAT, NDUFS6, LRPPRC, GOT1, DDX6, TXNRD2, RAB11FIP5, HSPA9, OAT, TST, TXN2, SUMO1, ATP5F1B, DNAJC10, RAB5IF, ZNF782, CD44, ATP5PF, NDUFA12, CPT1A, GSTP1, GOLGA5, DNAJC11, SH3BGRL3, SLC4A1, TOMM5, YWHAH, MLH1, ACP6, CAPRIN1, PHB2, WDR48, PRDX3, PLXNA4, MCU, PKP2, DHX9, GCSH, MYL12A, PARS2, CYB5A, CFL1, VDAC2, UQCRC2, COX7A2L, ATIC, BZW1, UQCRQ, ATP5PO, HSPA2, RPN2, ABCB6, ABHD10, GSTO1, SLC25A3, SEC24C, ETFB, RCN2, TOMM22, MCCC1, SDHA, IARS2, XRCC6, MCFD2, SLC25A24, CUTA, AP1S2, ACSF2, ANXA1, ITGB5, EEF1D, IDH3A, TFAM, NDUFV2, SCCPDH, SUCLG1, FABP3, HDHD3, ATP6V0D1, PARK7, ETFA, RPN1, CDC50A, FAM234A, NENF, ECI1, PACSIN2, PGLS, CFL2, AP1M1, SRP14, SHMT2, HSPD1, COX5A, BCAT1, ILF3, ANKRD34C, MCAM, ATP6V1B2, EIF4G2, NDUFA8, PPP2R1A, CRYZ, GLOD4, CTNNB1, UCHL1, SQSTM1, HSDL2, DLST, GUK1, PRDX4, ATP5F1C, HMGCLL1, SPNS1, PNPT1, AK4, ACAA2, CORO1C, PGM1, MRPS23, ENO1, LYPLA1, YWHAE, ECHS1, EIF3I, YWHAB, ABCD1, MSRB3, AK1, NUCB2, WFS1, PEBP1

Column: mmc3.xlsx-DF_PPI-Unnamed_3
Caption: (A) BF/MS methodology to identify mtPPI changes (**Tables S2**)  Table S2. Scoring and Validation of High-Quality Protein-Protein Interactions, Related to Figures 2, 3, and Transparent Methods
Genes (402): RCBTB1, SLC16A1, MGST1, CKAP4, YWHAB, TXNL1, FTH1, MME, ATP5F1B, CTSB, PITRM1, UQCRH, CRYZ, LDHB, NDUFB4, AK4, PTMA, CTNNB1, FDXR, EEF1A1, COXFA4, BCKDHA, HMOX2, UQCRQ, UQCRC2, PPIF, ACADVL, RRBP1, ATP5PF, COX6B1, HADHB, UCHL1, PHB1, PRDX4, AK1, COX6C, LACTB2, CS, GRSF1, NDUFB11, MT-CO2, RAB11B, OCIAD2, DECR1, APEX1, ARL6IP5, LONP1, TPI1, SFPQ, MTPN, CPT1A, EEF1D, TPP2, PPA2, GPX1, TMEM205, RAB5IF, SEC22B, P4HA1, SLC3A2, VDAC3, LRRC59, PGD, SEC61B, COX17, PSAP, QPRT, HNRNPC, BCAP31, PDHA1, HNRNPA2B1, TOMM6, PEBP1, GCSH, ACLY, TIMM44, FXN, GLUD1, GRPEL1, HLA-A, ANXA1, CTNNA1, TXNRD1, CHMP7, FDX1, TKT, VCP, NDUFS1, SOD2, ANXA5, COX4I1, ATP6V1A, SH3BGRL, GUK1, PRDX1, FH, IDH3A, ACSF2, HSPB1, NUCLEOLIN, HK1, COX5A, STOML2, CYB5R3, NDUFS7, PGAM5, VDAC1, NDUFS5, PKM, CORO1B, ACADM, SUMF2, SLC25A20, COX7C, CD44, NDUFAB1, NDUFA8, FDX2, NDUFV1, LGALS3, NDUFB7, GNG5, TOMM20, NDUFS8, DLD, MANF, MAVS, NENF, SPCS2, NDUFA9, ATP1B1, LRPPRC, SUCLG1, GLRX5, ACAA2, ATP5MG, ACTN1, PGRMC2, PRDX3, CFL1, SCAMP2, CHCHD4, NDUFB5, GIMAP8, COX7A2L, FKBP10, CHCHD3, CLIC1, TXN, PLEKHD1, NDUFB6, BSG, MXRA7, MGST3, LAMTOR1, ICAM1, TOMM5, SQSTM1, ECI1, CORO1C, SSR1, LYPLA1, COA7, PGRMC1, MLH1, PTRHD1, CYC1, RAB7A, ATP5PB, TXNDC12, CYB5B, FTL, CANX, UQCRC1, NUDT19, ATP2B4, TMX3, HSP90AB1, M6PR, ACO2, GNB1, TXN2, ASPH, GSR, ACAD9, DLST, TOMM7, PLOD1, NDUFB1, COX7A2, HIBADH, DLAT, GNAI2, CYB5R1, GLS, PPP2R1A, TIMM8A, PAFAH2, TRPM2, LRPAP1, ETFA, PDIA3, WFS1, PDHB, PRDX2, SPARC, ALDH7A1, ALCAM, NDUFA6, PRDX6, NAXE, EEF2, GSTP1, SRARP, CMPK1, YWHAH, PMPCB, SOD1, PMPCA, PSMA4, ACAA1, TOMM40, ATF6, FKBP9, ATP5F1D, MDH1, ALDH4A1, PPIA, PHB2, TMED9, TFAM, LETM1, SSBP1, CTNND1, ALDOC, COX5B, APP, APOE, A2M, STON2, HSPA9, GM2A, RAB11A, HSP90B1, ACTB, ITGAV, SLC2A1, TRAP1, DES, FAHD1, MDH2, P4HA2, SHMT2, PARK7, NDUFB3, ENO2, NDUFC2, SNAP29, NDUFS3, AIFM1, TFRC, HDHD3, CYB5A, SLC35F6, PGLS, RAB6A, ATP6V0D1, EMC2, S100A10, EMC4, RPN1, HNRNPA1, RFC5, HSD17B4, NDUFA3, OGDH, ATP2B1, ACTN4, ATP5F1C, DBI, RPN2, ATP5PD, LAMC1, SDF4, HADHA, SCARB2, VDAC2, TRIAP1, SLC25A4, FABP3, NDUFS6, MLEC, TPP1, PLOD3, HSPA4, NDUFA5, RCN2, YWHAG, ALDH2, DDOST, NIT2, RCN1, RAB19, GOT2, SYNJ2BP, HMGCS1, SCCPDH, NIPSNAP2, DSTN, NNT, POR, MTHFD2, DGUOK, COX7B, HSP90AA1, COMT, TBCA, NIPSNAP1, SLC25A6, ATP6V1B2, UQCRB, NDUFV2, SLC25A5, HSPA5, IGF2BP3, LAMP1, PMS1, TPM2, PLXNB2, LAP3, COL6A1, SFXN3, COX6A1, HSPA8, YKT6, CALU, CTSD, LACTB, SLC25A24, PDP1, TOMM22, SPATA7, EZR, STXBP1, LAMTOR5, SLC25A3, NDUFS4, ATP1A1, ATP6V1E1, ME2, NDUFC1, LIPF, SFXN1, SDCBP, ETFB, P4HB, ALDOA, GSTO1, PSEN1, ATP6V0C, SUCLG2, ETHE1, ARMCX3, OCIAD1, NDUFB8, FKBP2, NDUFB10, ATP5PO, ECHS1, ATP5MK, HINT2, MPST, AK2, ENO1, HINT1, PRDX5, EDIL3, C1QBP, COTL1, GATD3, SSR4, RPRD1B, VPS35, ATP2A2, VAPB, SLIRP, STOM, SDF2, HADH, ALDH18A1, OAT, TUFM, NDUFA7, HCCS, IDH2, ALDH1B1, TMEM109, ATP6AP1, ALAS1, NDUFA2, SCP2, POGLUT3

Column: mmc3.xlsx-DF_PPI-Unnamed_4
Caption: (A) BF/MS methodology to identify mtPPI changes (**Tables S2**)  Table S2. Scoring and Validation of High-Quality Protein-Protein Interactions, Related to Figures 2, 3, and Transparent Methods
Genes (415): GSR, SFXN3, FDX2, PKM, NDUFA5, GSTO1, EMC4, ADAM28, TIMM8B, ALDH2, BCL2L13, ACOT9, LAMTOR2, YWHAE, PDIA6, PLOD1, APOE, ADPGK, RFC5, HINT2, MMGT1, NDUFB4, TMEM9, VPS35, UBE2V2, DLST, AK4, CFL1, PPIF, CTNNB1, MTCH2, COX7A2L, SEPTIN11, PRDX2, RPN2, NUCLEOLIN, MGST1, CHCHD4, RCBTB1, PDHB, CANX, DDOST, TOMM6, YARS2, CYB5R3, VAPB, LRPAP1, UBE2N, TMEM106B, UCHL1, MYL6, ABHD10, OCIAD1, GALNT2, HSPA8, NDUFA8, MTHFD2, MRPS23, COX5A, PDHA1, CYB5A, ATP5IF1, LAMC1, SRARP, TXN, ATP5F1C, ATL3, TOMM20, RAB11A, PARK7, MXRA7, NDUFA7, PAM16, DIABLO, DECR1, NDUFA6, ICAM1, LAP3, CARNMT1, STOM, CYB5R1, PHB1, RAB10, SOD2, BCKDHA, AASS, MME, ACADM, GRPEL1, VDAC2, SEPTIN9, NDUFV2, CHCHD3, SLC25A6, ACAA2, CORO1B, HSPA9, PSMA6, NDUFB11, CYC1, GATD3, ERP29, CADM1, ALDH4A1, TMED10, NDUFS1, EEF2, LRRC59, NDUFB5, SCCPDH, ALDOC, ACP6, SLC25A24, HNRNPD, FAHD1, GSTK1, UQCRQ, LONP1, NDUFC2, ARMCX3, ACTB, TOMM7, COA7, CPT1A, COX17, TXNRD1, ECI1, FH, YWHAZ, COA3, LDHB, DSTN, MT-CO2, GIMAP8, PITRM1, HSPA5, RAB7A, TIMM13, ATP5PD, ENO1, REXO2, NDUFB7, NENF, FDX1, TFRC, VAPA, DLD, SUMF2, OAT, ATP5PB, ETHE1, PDP1, LRPPRC, NIPSNAP2, COX7A2, POGLUT3, P4HA1, IGF2BP1, ATP6V0D1, PSAP, MTPN, ATP6V1B2, ATP5PO, ACSF2, COX6B1, NPTN, GADD45GIP1, ESYT1, SEPTIN7, SUCLG1, UQCRC1, NDUFB3, PMS1, CD99, SLC16A1, CD44, CYCS, ENO2, VCP, YWHAH, VDAC1, ANXA5, TOMM22, SLC25A3, SPATA7, ACADVL, PPP2R1A, HNRNPK, COX7B, ATP6V1H, GRSF1, PEBP1, TKT, SLIRP, SLC3A2, SND1, TMED9, COX6A1, GSTP1, RPN1, P3H1, LGALS3, CTSB, PMPCB, ALDH1B1, S100A10, ATP5MF, MTCH1, CARS2, MCFD2, POMK, UQCRH, DNAJC5, POR, PRDX4, CORO1C, ATP6V1E1, ATP2B4, IVD, SLC25A13, HMOX2, SOD1, LAMTOR1, ATP5F1B, ATP2A2, SSBP1, CLIC4, IDH3A, CFL2, GNB1, SFPQ, ETFA, NDUFV1, NDUFB8, HMGCS1, RCN2, MINPP1, STXBP1, AK3, ATP5MG, YWHAB, C1QBP, PGD, PTRHD1, AIFM1, PMPCA, ECHS1, NDUFS5, PGLS, COX7C, TST, FDXR, CYB5B, HADHB, LYPLA1, GPRC5A, PPA2, NDUFB10, TFAM, NIT2, HNRNPU, GCSH, DNAH8, HSPA4, ASPH, COX5B, SLC7A5, TRAP1, MLEC, OCIAD2, GNG12, IDO1, SCP2, ACAD9, GLRX5, ZNF638, HDHD3, ATP5PF, HEBP1, FKBP2, IDH2, CYBRD1, SLC25A5, PPIA, MIA3, NDUFB1, GUK1, CKAP4, LACTB2, SCARB2, CDC42, ACOT13, DAD1, MDH1, PAFAH2, POLDIP2, ATP6V1A, TPI1, PRDX3, CLCC1, ALAS1, HSD17B10, MGST3, SDF4, PRDX6, LACTB, WFS1, CMPK1, ATP1B1, MAVS, NDUFB9, SQSTM1, AK2, MPST, RAB11B, HADHA, EEF1A1, SHMT2, APP, NFU1, PHB2, SFXN1, AP1M1, MSRB3, RCN1, NDUFA3, NDUFA9, SYNJ2BP, TOMM40, TPM4, SH3BGRL3, PRDX1, MDH2, ISCA2, COA4, HSD17B4, FKBP10, NIPSNAP1, DGUOK, RRBP1, ACO2, SUCLG2, STON2, RPRD1B, VDAC3, CCDC150, TXN2, CALR, UQCRC2, EMC2, SLC2A1, SEC61B, HK1, STX3, FIS1, CHMP2B, SPARC, LAMP1, NAPA, GANAB, NAXE, PCYOX1, TXNDC12, HSP90B1, ETFB, FXN, COX4I1, HADH, RTN4, ACTN1, HINT1, OGDH, NNT, ATP5F1D, COX6C, ACAA1, ALDH7A1, TMX1, PGAM5, STOML2, SET, TMEM263, CRYZ, GNG5, YWHAG, TOMM5, BCAP31, GOT2, TMX3, PRDX5, NDUFS7, NDUFS3, KCNMB1, GRHPR, SUCLA2, BSG, NDUFS6, UQCRB, RAB5IF, TMEM205, MYOF, P4HB, ATP5MK, FKBP4, PDIA5, TUBA1A, SEPTIN8, TXNRD2, SSR4, TOR1AIP2, TUFM, TBCA, QPRT, SPCS2, CYP51A1

Column: mmc3.xlsx-List_of_IP-MS_baits-Unnamed_1
Caption: (A) BF/MS methodology to identify mtPPI changes (**Tables S2**)  Table S2. Scoring and Validation of High-Quality Protein-Protein Interactions, Related to Figures 2, 3, and Transparent Methods
Genes (86): NDUFS6, COX7C, PARS2, MSRB2, NDUFA5, UQCRC2, NDUFS7, COX6A1, KTN1, EEF2, NDUFA9, CPOX, NDUFB11, RPN1, SUCLG2, DLD, HSPA8, ATP1B1, ACO2, LRPPRC, HSPB1, PARK7, NDUFS3, APP, NDUFS1, NDUFS2, SDHA, NDUFV2, FXN, NDUFS8, TUBA1A, ATP5F1B, ME2, DLST, SUCLA2, PSEN1, GAPDH, ATP5PD, ETHE1, DGUOK, A2M, SUCLG1, ATIC, COX6B1, STXBP1, NDUFA2, SLC25A1, SPTAN1, TOMM40, HSPD1, APOE, GSTP1, COQ9, RARS1, NDUFS4, ALDH7A1, TPP1, VCP, HTRA2, MPO, ABCD1, NDUFA8, PSAP, SOD1, NDUFA11, KARS1, YWHAE, HSPA9, IDH2, TFAM, CTSD, IMMT, PDHA1, EHHADH, RAB7A, NDUFB3, SCP2, VDAC1, SLC25A12, ALDH18A1, NDUFA12, IARS2, NDUFAF3, BCKDHB, NDUFV1, HSD17B10
